Source: Rummagene, which extracts columns of genes from supplementary tables. Genes are given as human symbols even where the study used another organism, and not in the table's order.

Genes (1413): AADAC AASS ABCA10 ABCA5 ABCA6 ABCA8 ABCA9 ABCC3 ABCC4 ABCC5 ABHD5 ABHD6 ABLIM3 ABO ABTB2 ACAA1 ACADVL ACAT2 ACE2 ACER3 ACO1 ACO2 ACSL4 ACSM1 ACSM3 ACTB ACTG1 ACTR3 ADAM17 ADAM23 ADAM9 ADAMTS6 ADH5 ADIPOR2 ADM AFF2 AFF4 AGL AHI1 AKAP7 AKIP1 ALAS1 ALCAM ALDH3A2 ALDH7A1 ALG5 ALG8 AMBRA1 AMDHD1 AMMECR1 ANGPT2 ANGPTL1 ANGPTL4 ANK2 ANKRD30BL ANKRD52 ANKRD55 ANKRD7 ANO10 ANO5 ANTKMT ANTXR1 ANTXR2 ANXA5 ANXA6 AOX1 AP2S1 APBB2 APEX1 APLF APOC1 APOE APOO APPL2 APRT AQP11 AREG ARF4 ARF6 ARGLU1 ARHGAP10 ARHGAP17 ARHGAP20 ARHGAP24 ARHGAP28 ARHGAP31 ARHGAP6 ARHGEF28 ARHGEF3 ARHGEF6 ARHGEF9 ARL14EP ARL15 ARL16 ARL4A ARL6IP4 ARMCX2 ARMCX3 ARPC3 ARPC5 ARSG ASAP1 ASCC3 ASPHD1 ATG14 ATG16L2 ATP10D ATP11A ATP1A1 ATP1B3 ATP2B4 ATP2C1 ATP5F1C ATP5F1E ATP5MC1 ATP5MC2 ATP5MC3 ATP5MG ATP5MK ATP5PD ATP5PF ATP6V1E1 ATP8A1 ATRN ATRNL1 AURKAIP1 AUTS2 AVPI1 B2M B4GALT1 BACE1 BACH1 BAIAP2L1 BASP1 BBLN BCAR1 BCAR3 BCAT1 BCCIP BCL2 BCL2L14 BDNF BEX2 BEX3 BEX4 BIRC2 BMP6 BMPR2 BOD1 BST2 BTC BTF3 BZW1 C11orf58 C11orf96 C12orf57 C12orf75 C14orf119 C19orf53 C1QBP C1QTNF7 C1R C1orf122 C1orf141 C2CD2 C7 C8orf33 CACNA2D1 CALD1 CALU CAMSAP2 CAMTA1 CAPZA1 CARD14 CASK CASP6 CAT CAV2 CAV3 CC2D2B CCBE1 CCDC134 CCDC14 CCDC150 CCDC18 CCDC69 CCDC88A CCDC90B CCKBR CCN5 CCND2 CCNJL CCS CCT5 CD274 CD47 CD63 CD83 CDC7 CDH11 CDH12 CDH2 CDK12 CDK5RAP2 CDK6 CEACAM1 CEACAM21 CEBPB CEBPD CEBPZ CEBPZOS CELA3B CENPP CEP192 CEP85L CFD CFH CFL1 CGGBP1 CGNL1 CHCHD10 CHCHD2 CHGB CHL1 CHMP2A CHRM3 CHRM5 CHST11 CHST7 CHSY1 CHSY3 CIAO2B CIRBP CITED2 CKAP5 CKMT2 CLIC1 CLIC5 CLK4 CLMP CMAS CMC2 CMPK1 CNTN6 COA4 COBLL1 COL10A1 COL11A1 COL19A1 COL1A1 COL1A2 COL3A1 COL4A1 COL4A2 COMMD6 COMT COP1 COPB2 COPS4 COPS6 COPS9 COQ10B COQ2 COX4I1 COX5B COX6C COX7A2 COX7A2L COX7B COX7C COXFA4 CPE CPEB4 CPNE1 CRACR2A CREBZF CSGALNACT1 CSMD3 CSRNP3 CST3 CTIF CTNNA2 CTNNA3 CTNNAL1 CTNNB1 CTNS CTSC CTSL CUL4B CXCL17 CYB561A3 CYB5A CYB5R3 CYCS CYLD CYP11A1 CYP19A1 CYP1B1 CYP2R1 CYP2W1 CYRIB DAD1 DAPK3 DCAF8L2 DCBLD1 DCLK1 DCLK2 DCN DCTD DCUN1D5 DDB1 DDHD1 DDIT4 DDR2 DDT DDX18 DDX21 DDX24 DDX5 DDX50 DECR1 DECR2 DERA DGAT1 DGUOK DHCR24 DHDDS DHRS7 DHRS9 DHX29 DLD DLG5 DNAH14 DNAJC1 DNM1L DOCK10 DOK5 DOK6 DPM3 DPP10 DPP4 DPYSL3 DST DTWD2 DUSP1 DUSP16 DYNC1I1 E2F3 EBP ECE1 ECH1 ECHDC1 EDF1 EDNRA EEF1A1 EEF1B2 EEF1D EEIG2 EFEMP2 EGR1 EID1 EIF1 EIF1B EIF2A EIF2S2 EIF3E EIF4A2 EIF4E EIF4G1 ELK1 ELMO1 ELOC ELOVL6 ELP6 EML4 ENAH ENC1 ENTPD4 ENY2 EPB41L2 EPHB1 EPHX1 EPSTI1 ERAP1 EREG ERI2 ERMAP ERMP1 ERO1B ERP29 ESCO1 ESF1 ESR2 ETFRF1 EXOC6 EXOG EXOSC8 EZH2 F3 FADS2 FADS3 FAM163A FAM20A FASTKD1 FASTKD2 FAT4 FAU FBN1 FBXL18 FBXL7 FBXO32 FBXO38 FBXW11 FBXW2 FCGRT FCHSD2 FDPS FDX1 FDXR FERMT2 FGF12 FGFRL1 FHDC1 FHIT FHL2 FHOD3 FIGN FILIP1L FKBP10 FKBP14 FKBP2 FKTN FLNA FLNB FLRT2 FMNL1 FN1 FNBP4 FNDC4 FOS FOSL2 FOXL2 FOXO1 FRMD5 FRMD6 FRRS1 FRYL FSAF1 FSCN1 FSHR FSIP2 FST FTH1 FTL FUS FZD4 G0S2 GABBR1 GADD45G GADD45GIP1 GALNT1 GALNT10 GALNT15 GALNT18 GALNT2 GAPDH GARNL3 GASK1B GATA4 GATA6 GCLC GFOD1 GGACT GGCX GHR GINS4 GJA1 GLDN GLIPR1 GLMN GLRX GLS GM2A GNL3 GNLY GNPDA1 GNPTAB GOLGA1 GOLGA5 GOLGA7 GOLGA8A GOPC GPAM GPAT3 GPAT4 GPC1 GPC5 GPC6 GPCPD1 GPR155 GPR173 GPR63 GPR75-ASB3 GPRASP1 GPSM2 GPX4 GRAMD1B GRB14 GREB1 GREB1L GRHPR GRID2 GRIK1 GRIK2 GRIN2C GRIP1 GRK4 GRK5 GSPT1 GSS GSTA1 GSTA4 GSTM3 GSTO1 GSTT2B GTF2A2 GTF2H5 GTF3C6 GUK1 H2AZ1 HACD3 HAX1 HBB HDHD3 HEATR3 HEBP1 HEPHL1 HERC2 HHIP HIF1A HINT1 HK2 HLA-A HLA-B HLA-C HLA-DRB1 HLTF HMCN1 HMGCR HMGCS1 HMGN1 HMGN2 HNRNPA2B1 HNRNPAB HNRNPC HNRNPDL HNRNPH1 HOMER1 HOOK2 HP1BP3 HPS3 HPS5 HS2ST1 HS3ST1 HS3ST3A1 HS6ST1 HSD11B1 HSD17B1 HSD17B12 HSD17B4 HSD3B2 HSDL2 HSPA8 HSPG2 HTRA3 HUWE1 IARS1 ID3 ID4 IDH1 IDI1 IER2 IFI16 IFI27 IFI6 IFITM3 IFNGR2 IGF2R IGFBP2 IGFBP7 IGSF11 IHO1 IL11RA IL23R IL6ST ILK IMMT ING2 INHA INHBA INKA2 INPP1 INSL3 INSR INSYN2A INTS12 INTS7 IP6K2 IRS1 ITGA1 ITGA2 ITGA9 ITPR1 ITPR2 JAGN1 JAK2 JAKMIP2 JARID2 JCAD JMJD6 JPT1 JUN JUNB JUND KAT5 KCNC1 KCNIP4 KCNJ16 KCNK3 KCNQ1 KCNT2 KCTD8 KDM3A KHDC4 KIDINS220 KIF16B KIFBP KLF7 KLHL3 KLHL4 KLHL5 KLRD1 KRR1 KRT10 KSR1 KTN1 KYAT1 LACTB LAMA1 LANCL1 LAPTM4B LARS1 LATS2 LCN12 LDAH LDHB LDLR LEPROTL1 LGALS1 LGALS12 LHFPL2 LHFPL3 LHFPL6 LIPE LIPH LONP1 LPIN2 LRATD1 LRCH2 LRMDA LRP4 LRRC1 LRRC8A LRRC8B LRRTM3 LSAMP LSM7 LTA4H LURAP1L LUZP1 LY6E MAMDC2 MAMSTR MANBA MAP1LC3A MAP3K13 MAP3K15 MAP3K5 MAPDA MAPK4 MAPK8 MARCHF1 MARCHF3 MARCKSL1 MAST2 MAT2A MBD4 MBOAT4 MBOAT7 MCC MCF2L2 MCTS1 MDGA2 MDH1 MDK ME2 MED10 MED14 MEF2C METAP2 METTL8 MFAP3 MFF MFHAS1 MGP MGST1 MICOS13 MINDY3 MLH3 MLX MND1 MOGS MORC4 MORF4L2 MOV10L1 MPG MPHOSPH6 MRAP MRFAP1 MRO MRPL14 MRPL16 MRPL33 MRPL34 MRPL43 MRPL51 MRPL57 MRPS11 MRPS16 MRPS21 MRPS22 MRPS25 MRPS26 MRPS34 MSI2 MSMO1 MSRB3 MT-CO1 MT-CO3 MT1E MT2A MTARC1 MTARC2 MTCL1 MTCP1 MTG2 MTHFD1L MTIF3 MTRF1L MVD MXRA7 MYH10 MYH9 MYL12A MYL12B MYL6 MYL9 MYO10 MYO1B N4BP2 NAALAD2 NABP1 NACA NAGLU NAMPT NAT9 NAV1 NCAM2 NCBP2 NCLN NDFIP1 NDUFA12 NDUFAF4 NDUFB2 NDUFB3 NDUFS5 NDUFS8 NDUFV1 NEBL NECTIN2 NEK3 NETO2 NEXN NFKBIA NHLRC3 NINL NISCH NIT1 NLK NLN NMD3 NME3 NME4 NMNAT3 NOAZFP NOC2L NOD1 NOL7 NONO NOP10 NOSTRIN NPC1 NPM1 NPNT NPR3 NPTX2 NPY1R NR1H4 NR4A1 NR5A1 NR5A2 NRDC NREP NRIP1 NRIP3 NRK NRP1 NSF NT5C NT5DC2 NUBP1 NUCLEOLIN NUDCD2 NUP42 NUP58 NXPE3 OAT OBSL1 OCRL OLA1 OMG OOEP ORMDL1 OSBPL6 OSMR OST4 OSTC OTUD3 OXCT1 P3H2 PABPC1 PABPN1 PAK5 PAM PANX1 PAPLN PAPPA PAPSS2 PARK7 PARM1 PARP11 PAXX PCCB PCDH9 PCNX1 PCSK6 PDCD2 PDE7B PDE8A PDGFC PDGFD PDIA5 PDK3 PDLIM5 PDXDC1 PDZD2 PDZK1 PDZRN3 PDZRN4 PEBP1 PEX39 PFDN2 PFDN5 PFN1 PGAM1 PGAP6 PGD PGLS PGM1 PGP PGRMC2 PHACTR2 PHEX PHF10 PHF6 PHLDA1 PHPT1 PHYKPL PID1 PIK3R1 PJA2 PKD2L2 PKIA PLA2G12A PLA2G5 PLAAT3 PLAAT5 PLAGL1 PLB1 PLCB1 PLCG1 PLCL1 PLD1 PLEK2 PLEKHG4 PLGRKT PLPP1 PLPP3 PLS3 PLXDC2 PNKP PNN PNRC2 POLE2 POLR2B POLR2L POMZP3 POP5 POSTN PPARG PPFIA1 PPIA PPIB PPIE PPIF PPIP5K2 PPM1K PPM1L PPP1R10 PPP1R12C PPP1R14B PPP1R35 PPP2R3C PPWD1 PRB2 PRELID2 PRKAB1 PRKACB PRKAR1A PRKAR2B PRKCA PRKCQ PRKD1 PRKD3 PRKN PRLR PRP4K PRPF39 PRPF8 PRSS23 PSAP PSD3 PSG11 PSG3 PSG8 PSMA3 PSMA7 PSMB9 PSMD1 PSMD7 PSMD8 PSTPIP2 PTDSS1 PTER PTGFR PTPN22 PTPN7 PTPRD PTPRG PTRH2 PTS PWWP2A QTMAN R3HDM1 RAB11A RAB20 RAB27A RAB30 RAB31 RAB8B RACK1 RAD18 RAN RANBP17 RANGAP1 RAP1A RAP1GDS1 RAPGEF4 RAPH1 RARRES2 RASSF8 RBFOX1 RBIS RBM3 RBM39 RBM4B RBMS1 RBMS3 RBMX RBP1 RCAN1 RCBTB1 RCC1 RCHY1 RDX RECK REEP5 RER1 REX1BD RGN RGS2 RGS7 RHBDD1 RHD RHEB RHOB RHOBTB3 RIC1 RIGI RIMS2 RLN2 RMDN1 RMDN2 RMND1 RMND5B RNASE1 RNASEH2C RNF14 RNF144A RNF212B RNF7 RNFT1 RNH1 ROBO1 ROR1 RRP36 RSRC2 RSRP1 RUNX1 RUNX2 S100A10 S100A13 S100A16 S100A6 SACS SAMD3 SAP18 SAT1 SAT2 SCAP SCARB1 SCD SCD5 SCFD2 SCG5 SCML1 SCN3B SCN9A SCRN3 SDCBP SDHAF3 SEC11A SEC13 SEC23A SEC31A SEC61B SEC61G SELENOS SEMA3A SEMA3C SEMA6A SEMA7A SERAC1 SERF2 SF1 SF3B5 SGCD SGCE SGK1 SH3BGRL3 SH3D19 SH3KBP1 SH3PXD2B SHOC1 SHTN1 SIDT2 SIK3 SIMC1 SIPA1L1 SIRAL2 SLC12A8 SLC13A3 SLC14A1 SLC16A1 SLC16A3 SLC16A4 SLC16A7 SLC1A3 SLC23A2 SLC25A12 SLC25A18 SLC25A3 SLC25A37 SLC25A45 SLC25A5 SLC25A6 SLC26A11 SLC26A2 SLC28A3 SLC2A14 SLC35B3 SLC35B4 SLC35D1 SLC35G1 SLC35G2 SLC38A2 SLC38A4 SLC39A11 SLC3A2 SLC46A3 SLC47A1 SLC4A3 SLC4A7 SLC9A2 SLC9A7 SLC9A9 SLF2 SMAD3 SMARCA1 SMARCD3 SMCO4 SMIM10L1 SMOC2 SMS SNCA SNF8 SNRNP70 SNRPD2 SNRPN SOBP SOCS5 SOD1 SON SORBS2 SP140L SPARC SPATA20 SPATS2 SPDYE2 SPDYE3 SPDYE5 SPHKAP SPIRE1 SPOCK3 SPRED1 SPSB3 SRA1 SREBF2 SRP14 SRPX2 SRSF10 SRSF2 SRSF6 SRSF7 SRSF9 SSR2 ST3GAL4 ST3GAL5 ST8SIA1 STAMBPL1 STAR STARD13 STIM2 STK17B STK4 STON1-GTF2A1L STRAP STT3B STX12 SUB1 SUGCT SULF2 SUPT20H SUPT3H SUPT6H SUSD1 SUSD4 SYNC SYNPO TACR1 TAF1D TAF4B TAFA2 TAGLN TANC2 TAOK3 TARS1 TBC1D23 TBC1D5 TBK1 TBL1X TCAF1 TCAF2 TCEAL1 TCEAL3 TCEAL4 TCEAL8 TCEAL9 TDG TEFM TENM3 TENT2 TEX30 TFPI TGFB1 TGFBR1 TGFBR3 THSD7A THUMPD1 TIGAR TIMM13 TIMM17A TIMM8B TIMP1 TIPRL TJP1 TK2 TLN1 TM7SF2 TMA16 TMA7 TMEM108 TMEM134 TMEM135 TMEM144 TMEM150C TMEM164 TMEM167A TMEM168 TMEM179B TMEM181 TMEM184B TMEM184C TMEM208 TMEM229B TMEM245 TMEM263 TMEM41A TMEM45A TMEM50A TMPRSS9 TMSB10 TMSB4X TMX1 TNC TNFRSF12A TOMM7 TP53I3 TPH1 TPI1 TPK1 TPM2 TPM4 TPST1 TPT1 TRABD2A TRANK1 TRAPPC6B TRIM24 TRIM38 TRIM73 TRMT10B TRMT112 TRNT1 TRPC1 TRUB1 TSEN54 TSHR TSHZ2 TSLIG3A TSPAN12 TSPAN5 TSTD2 TTC19 TTC28 TTN TUBA1B TUBA1C TUBG2 TVP23A TXN2 TXNRD1 TXNRD3 U2SURP UBA52 UBA6 UBAP2 UBB UBC UBE2E2 UBE2Q2 UBE2S UBTD2 UBXN8 UCHL3 UFL1 UFSP2 UNC13D UNC5C UNC5D UQCC5 UQCRB UQCRC2 UQCRFS1 UQCRQ USO1 USP13 USP15 USP39 USP46 USP48 UST VAPB VCAM1 VCP VDAC2 VEGFA VEZT VIM VPS26A VPS29 VPS9D1 VRK2 VSTM4 WASF1 WASF3 WDR12 WDR44 WDR81 WIPI1 WLS WNK3 WSB1 WWC2 XPO4 XPO5 XRCC6 XYLT1 YARS1 YBX1 YEATS2 YME1L1 YTHDC2 ZBED11 ZBED8L ZC3H12C ZC3H7B ZC3HAV1 ZDHHC14 ZDHHC19 ZEB1 ZEB2 ZFAND5 ZFTRAF1 ZFYVE16 ZHX3 ZMIZ1 ZMYM4 ZNF117 ZNF124 ZNF138 ZNF213 ZNF302 ZNF335 ZNF385B ZNF385D ZNF429 ZNF431 ZNF521 ZNF565 ZNF596 ZNF618 ZNF641 ZNF680 ZNF684 ZNF697 ZNF708 ZNF714 ZNF721 ZNF761 ZNF765 ZNF786 ZNF789 ZNF790 ZNF81 ZNF814 ZNF83 ZNF90 ZNF98 ZRANB3 ZSWIM5 ZSWIM8 ZUP1
Column: ACEL-25-e70288-s001.xlsx-Old_vs_Young_down_DEG-GC_CYP19A1

Genes (199): ACIN1 ACSL3 ADAMTS12 ADGRL2 AMBRA1 ANKRD55 ANPEP AOPEP APOC1 APOE APOO ARHGAP5 ASCC3 ASPH ATRNL1 ATRX BAG3 BAIAP2L1 BPNT2 C2CD2 CAMTA1 CCDC88A CCN5 CERT1 CHCHD3 CHORDC1 COL11A1 COL19A1 CPEB4 CRPPA CSMD1 CTIF CYP17A1 CYP39A1 DCAF6 DHCR24 DHFR DIP2B DLC1 DNAJB1 DOCK4 DOP1A DUSP1 EEIG2 ENAH ENC1 ENOX1 EPS8 ERI2 ERMP1 ETV6 EVI5 EXTL2 FAT3 FDX1 FHIT FHOD3 FLRT2 FRMD3 FRMPD4 FXR1 GASK1B GHR GLS GPBP1 GPC6 GRK4 GSE1 HERC2 HEXD HHIP HIBCH HSD17B12 HSD3B2 HSP90AA1 HSP90AB1 HSPA1A HSPA1B HSPA4 HSPA8 HSPB1 HSPD1 HSPE1-MOB4 HSPH1 IL6ST ILRUN INO80D INSL3 ITPRID2 JAG1 JUND KANSL1 KCNIP4 KCNMA1 KDM5A KLHL4 KTN1 LAMA3 LDLR LINGO1 LRP4 LRRC37A3 LYN MAGI1 MAP3K15 MBOAT7 MIB1 MMP16 MRTFA MRTFB MT-ND2 MT-ND3 MT-ND4L NAV2 NBAS NDFIP1 NETO2 NOP56 NPAS2 NREP NSF OAF OOEP OSBPL1A P3H2 P4HA1 PAPSS2 PARG PBX1 PCSK6 PDZRN4 PEAK1 PGK1 PKD2L2 PLAGL1 PLOD1 PPP1R9A PPP3CA PRDM6 PRKD1 PRP4K PRRC2C PSD3 PTCH2 PTGES3 PTPN14 PTPN20 PWWP3B PXK RANGAP1 RASGEF1B RBAK-RBAKDN RBM14-RBM4 RBP1 RELCH RESF1 REXO5 RMDN2 ROBO1 ROBO2 S100A13 S100A16 S100A6 SAMD5 SEPTIN7 SEPTIN9 SERPINH1 SESN3 SH3GL3 SHOC1 SIMC1 SIPA1L1 SLC26A3 SMYD3 STARD13 STIP1 STK3 TAGLN TASOR TASOR2 TCAF1 TIAM1 TIMM23B TMEM135 TPI1 TRUB1 TSHZ1 TSHZ2 TULP4 TXNRD1 UBC USP13 VAPA WASHC1 XPO5 ZNF608 ZNF638 ZNF875 ZNF90
Column: ACEL-25-e70288-s001.xlsx-Old_vs_Young_down_DEG-TC_STAR

Genes (682): ABCG1 ABHD3 ABLIM1 ACER2 ACIN1 ACSL4 ACTN1 ACTN4 ADAM9 ADAMTS9 ADGRL2 AEBP2 AFDN AFF4 AGFG1 AGO2 AHCTF1 AHCYL2 AHI1 AHNAK AHSA1 AK3 AKAP12 AKAP13 AKT3 AMBRA1 ANGPT2 ANKRD11 ANKS1A ANO2 ANO6 ANXA5 AOPEP APOE APOO APP AQP1 ARF1 ARHGAP17 ARHGAP21 ARHGAP26 ARHGAP32 ARHGAP5 ARHGEF12 ARHGEF28 ARHGEF3 ARHGEF7 ARID5B ARL17B ARPC2 ASAP1 ASAP2 ASPH ATF2 ATN1 ATP11A ATP11C ATP1B3 ATP2C1 ATRX AZIN1 B4GALT5 BACE2 BACH1 BAG3 BAIAP2L1 BANP BAZ2A BBX BCLAF1 BEX3 BMERB1 BNIP3L BRD4 BRWD1 C17orf67 C1S CACYBP CALD1 CAMTA1 CAPZB CAVIN2 CBFB CBL CBLB CCDC50 CCDC88A CCN2 CCNG2 CCNY CCT3 CCT4 CD93 CDH2 CDK14 CDK5RAP2 CEBPD CELF2 CERS6 CERT1 CFAP161 CFH CHCHD3 CHD1 CHD3 CHD7 CHIC2 CHORDC1 CHRM3 CHST15 CHSY1 CLASP1 CLEC2B CLIC2 CLIP2 CLK1 CLOCK CMIP CNKSR3 CNN3 CNOT6L CNST COL19A1 COL1A2 COL4A1 COL4A2 COL6A1 COL6A2 COPA CORO1C CPXM2 CREM CRIM1 CSMD1 CSNK1A1 CSNK1G3 CTBP2 CTIF CWF19L2 CYTH1 DAAM1 DAB2IP DAPK1 DARS1 DCN DEAF1 DEK DGKH DHFR DHRSX DIP2B DIP2C DIPK2B DISC1 DNAJA1 DNAJA4 DNAJB1 DNAJB6 DOCK1 DOCK4 DOCK9 DPYSL2 DST DUSP1 DYRK1A DYSF EEF2 EFNB2 EFR3A EGFR EIF2AK2 EIF4G2 ELK4 ELOVL5 EPAS1 EPB41L4A EPS8 ERBIN ESR2 ETNK1 ETS1 EXOC5 EXOC6 FAM120A FAM219A FAM241A FANCL FARP1 FBXL7 FER FGFR1 FGFR1OP2 FLRT2 FLT1 FMNL2 FMNL3 FNDC3B FOS FOSL2 FOXN3 FRYL FSTL1 FXR1 FYN GAB1 GALNT18 GAPDH GASK1B GBE1 GHR GJA1 GKAP1 GLS GNAS GNB1 GNG12 GOLPH3 GPBP1 GPC6 GPX3 GRAMD1B GRB10 GRK5 GSE1 GTF2I HBP1 HDAC4 HERC2 HERC4 HIBCH HIF1A HIVEP2 HMBOX1 HMCN1 HNRNPA2B1 HNRNPK HNRNPU HSD17B12 HSP90AA1 HSP90AB1 HSPA1A HSPA1B HSPA4 HSPA4L HSPA6 HSPA9 HSPB1 HSPD1 HSPE1-MOB4 HSPH1 IFI16 IFITM2 IFRD1 IGF2R IGFBP4 IGFBP5 IL3RA INO80D INPP4A INPP5D INSR INTS6 IQCJ-SCHIP1 IRF2BP2 ITGA5 ITGAV ITGB1 ITPRID2 ITPRIP ITSN2 IVNS1ABP IWS1 JAM3 JMJD1C JUN JUND KANSL1 KANSL1L KAT6A KCNIP4 KCNQ1 KCTD12 KDM4B KDM4C KDM5A KHDRBS1 KIAA1217 KIF13B KIF5B KLF6 KLF7 KMT2A KMT2C KMT2E KTN1 LARGE1 LARP4 LDB2 LGALS1 LHFPL6 LIMCH1 LINGO1 LPIN2 LPP LRRC37A3 MACF1 MAGI1 MAGI3 MAMDC2 MAN1A1 MAN2A1 MAP3K5 MAP4K4 MAPK1 MAPK1IP1L MARCHF3 MARCHF6 MARCKS MAST4 MBNL1 MBNL2 MBOAT2 MBOAT7 MCC MCF2L MCL1 MCU MECOM MED13 MEF2C MERTK MGAT5 MIB1 MID1 MIDEAS MKLN1 MLKL MMP16 MORF4L2 MPDZ MRC1 MRPS6 MRTFA MRTFB MSI2 MSN MT-ND2 MT-ND3 MT-ND4 MT-ND4L MT-ND5 MTHFD1L MTMR10 MYCBP2 MYH9 MYO10 MYO1B MYO1E MYO6 NAA16 NAIP NAP1L1 NAV1 NAV2 NCOA2 NDRG1 NDST1 NECTIN2 NEDD4 NEDD4L NEDD9 NFE2L2 NFIA NFIB NFIX NFKB1 NID1 NIN NIPBL NMT2 NNMT NOP58 NOX4 NPAS2 NPTN NR2C2 NR4A1 NREP NRIP1 NRP1 NSD2 NT5C2 NUCB1 NUDC NUFIP2 OOEP OPA1 OSBPL1A OSBPL3 OSBPL8 P4HA1 P4HA2 PABPC1 PACS1 PALLD PAPOLA PARD3 PARP9 PARVB PAWR PBX3 PCDH17 PCF11 PCSK5 PDE10A PDE2A PDE3A PDE4B PDE4D PDE8A PDGFD PDLIM1 PDS5B PDXDC1 PDZD2 PELI1 PGAP1 PGK1 PGS1 PHACTR2 PHF10 PHIP PIK3CA PIKFYVE PIP5K1C PITPNB PLCG2 PLCL1 PLD1 PLEKHA1 PLEKHA7 PLEKHG1 PLOD2 PLPP3 PLSCR1 PLXNA2 PNISR PPARD PPARG PPFIBP1 PPM1F PPP1R12A PPP2CB PPP2R1B PPP2R2A PPP2R2D PPP4R2 PPP6R3 PREP PRICKLE2 PRKAR1A PRKCA PRKCE PRKD1 PRKD2 PRRC2C PSD3 PTGES3 PTK2 PTMS PTPRE PTPRM PXDN QKI QSER1 RAB21 RAD21 RAI1 RAI14 RALGAPA2 RALGPS2 RANGAP1 RAP1B RAPGEF1 RAPGEF2 RAPGEF4 RASGEF1B RASGRP3 RB1CC1 RBM33 RBP1 RBPMS REL RELCH RESF1 RFTN1 RFX3 RGL1 RGS3 RHEB RHOBTB3 RNF144A RNF145 RNF216 RNF217 ROBO1 ROCK2 RP1 RPGR RRBP1 RTN4 RYBP SASH1 SCARB1 SDCBP SELENOW SEM1 SEPTIN10 SEPTIN7 SERPINH1 SESN3 SFMBT2 SGMS1 SH3BGRL2 SH3BP5 SH3KBP1 SH3PXD2B SIK2 SIK3 SIMC1 SKI SLC22A23 SLC25A32 SLC26A3 SLC38A2 SLC4A7 SLC7A1 SLC7A5 SLK SMAD2 SMAD5 SMAD9 SMARCA1 SMARCA2 SMG1 SNAP23 SNX25 SNX3 SOCS5 SOD1 SON SORBS1 SOS1 SPARC SPART SPATS2L SPEN SPRY1 SPTBN1 SRGAP1 SRRM2 SSBP3 SSH1 ST13 ST3GAL6 ST6GALNAC3 ST7 STARD13 STAT3 STEAP1B STIP1 STK3 STOM STT3B SUGT1 SUSD6 SWAP70 SYNE2 SYTL4 TANC1 TANC2 TANK TASOR TASOR2 TAX1BP1 TBC1D1 TBC1D15 TBC1D22A TBC1D5 TBCD TBL1XR1 TCAF2 TCEAL4 TCEAL9 TCF4 TCF7L1 TCF7L2 TEAD1 TENT4A TENT4B TIAM1 TIMP1 TIMP2 TLE5 TMEM123 TMEM184B TMEM243 TMEM255B TMEM65 TMEM87B TMTC2 TNFAIP3 TNFRSF10B TNKS TNS1 TOP1 TPM4 TPTEP2-CSNK1E TRA2B TRAM2 TRIO TSC22D1 TSC22D2 TSHZ1 TSPAN18 TSPAN5 TSPAN9 TTLL5 TULP4 TXNRD1 UACA UBC UBE2D3 UBE2E2 UBE2H UBL3 UBQLN1 UBR4 UBR5 UGCG USP13 USP36 VAPA VAV3 VMP1 WAC WWC2 WWC3 WWTR1 XPO1 XPO5 XRN2 YAP1 YBX3 YPEL2 YTHDC1 YWHAG YY1 ZBTB1 ZC3HAV1 ZCCHC2 ZDHHC14 ZDHHC21 ZEB1 ZFAND3 ZFAND5 ZFC3H1 ZFHX3 ZFP36L1 ZFYVE28 ZHX2 ZMYM4 ZMYND11 ZNF106 ZNF160 ZNF407 ZNF451 ZNF516 ZNF638 ZNF800 ZRANB1 ZSWIM6
Column: ACEL-25-e70288-s001.xlsx-Old_vs_Young_down_DEG-EDC_VWF

Genes (283): AAK1 ABCG1 ABHD3 ACER2 ACTN4 ADAMTS1 ADAMTS9 AEBP2 AFDN AHNAK AKAP12 AKAP13 AKT3 AMBRA1 ANKRD10 ANO6 AOPEP APOO APP AQP1 ARF1 ARHGAP17 ARHGAP26 ARHGAP5 ARHGEF12 ARHGEF28 ARHGEF7 ARMC9 ASAP1 ATP13A3 ATP2C1 BACE2 BACH2 BAG3 BAIAP2L1 BMP6 C17orf67 CAMK2D CAP2 CCN2 CCNY CCT4 CD93 CDH13 CEBPD CERS6 CERT1 CHCHD3 CHD1 CHIC2 CHORDC1 CLIC2 CLK1 CMIP CNTNAP3B COL1A2 CREBRF CRIM1 CSMD1 CTNNA1 CTNNAL1 CWF19L2 DENND11 DEPP1 DHFR DIPK2B DNAJA1 DNAJB1 DNAJB6 DOCK1 DOCK4 DOCK9 DUSP1 DYRK1A EEF2 EFNA5 EFNB2 EFR3A ELOVL5 EPS8 FAT4 FMNL2 FNDC3B FOS FOSL2 FOXN3 FOXP1 FXR1 G3BP1 GAB1 GAPDH GASK1B GBP2 GOLPH3 GPBP1 GPX3 HBB HERC2 HIBCH HIF1A HIPK3 HIVEP2 HNRNPU HPRT1 HSD17B12 HSP90AA1 HSP90AB1 HSPA1A HSPA1B HSPA4 HSPA4L HSPA9 HSPB1 HSPD1 HSPE1-MOB4 HSPH1 IGF1R IGFBP3 INO80D INSR IQCJ-SCHIP1 IRF2BP2 ITGA5 ITGAV ITGB1 ITPRID2 ITSN2 JADE1 JUND KANSL1 KAT6A KCNJ2 KCTD12 KDM4C KLF6 KTN1 LIMCH1 LINGO1 LPP LRRC32 LTBP1 LTBP4 MACF1 MAGI1 MAMDC2 MAN1A1 MAST4 MBNL1 MCL1 MECOM MED13L MEIS2 MGP MIB1 MMP16 MPDZ MRPS6 MRTFA MRTFB MSI2 MSN MT-ND2 MT-ND3 MT-ND4 MT-ND4L MT-ND5 MYH9 MYO1E NAA16 NAA50 NALF1 NCKAP1 NEDD4L NFIA NFIB NKAIN2 NNMT NPAS2 NR4A1 NUFIP2 OOEP OSBPL3 P4HA1 PARD3 PARVB PBX3 PCBP1 PCDH11X PDE3A PDE4D PDS5B PFN1 PHF10 PITPNB PLCG2 PLEKHA7 PLOD2 PLPP1 PLSCR1 PLSCR4 PLXNA2 PPFIBP1 PPP2CB PRKD1 PRRC2C PTGES3 PTMS PTPRM QKI RALGAPA2 RAPGEF2 RASGEF1B RELCH RESF1 RNF145 RPGR S1PR1 SDCBP SEPTIN11 SEPTIN7 SERPINE2 SERPINH1 SESN3 SIK3 SKI SKIL SLC26A3 SLC27A6 SLC38A2 SLC45A4 SMAD6 SNAP23 SNTG2 SNX25 SORBS1 SPARC SPATS2L SPEN ST13 ST7 STAT3 STEAP1B STIP1 SUGT1 SYNE2 SYNPO TAGLN TANC1 TASOR TASOR2 TBC1D15 TCEAL9 TCF4 TFPI THBS1 TIMP3 TJP1 TLE5 TMTC1 TMTC2 TPTEP2-CSNK1E TRAM2 TSC22D3 TSHZ1 TULP4 TXNRD1 UBC UBE2D3 UBE2H WDFY3 WWP1 WWTR1 XPO5 XRN2 YBX3 YPEL2 YTHDC1 ZDHHC14 ZFAND3 ZFP36 ZFP36L1 ZNF638 ZNF90
Column: ACEL-25-e70288-s001.xlsx-Old_vs_Young_down_DEG-EDC_CLDN5

Genes (124): ADAMTS6 AGFG2 AGPAT5 ALPK3 AMBRA1 ANGPT2 ANXA5 AOPEP APOC1 APOE APOO APP ATP11C BAIAP2L1 BCL2L11 C11orf96 CAMK2D CCN1 CCN2 CCNG2 CEMIP2 CFL1 CHCHD3 CLIP2 COL19A1 CYRIA DHFR DIP2C DNAJB6 DUSP1 EEF2 ELOVL5 FBXL7 FDX1 FOCAD FOSL2 GLIS3 HBB HIF1A HIVEP2 HNRNPU HSP90AB1 INO80D ITGB8 ITPRID2 ITPRIP JUND KTN1 LDB2 LINGO1 LRP4 LTBP1 MAMDC2 MIB1 MID1 MKLN1 MMP16 MRPS6 MRTFA MT-CO3 MT-ND1 MT-ND2 MT-ND3 MT-ND4 MT-ND4L MT-ND5 MYCBP2 NADK2 NDNF NEO1 NFIB NFKBIA NFKBIZ NTN4 OOEP PCBP1 PDXDC1 PRICKLE1 PRKCE PROX1 PRRG4 PRXL2A PTMA PTMS RASGEF1B RBP1 RHOJ RNF24 RO60 S100A13 S100A16 SASH1 SCN3A SDCBP SEPTIN11 SEPTIN7 SERF2 SESN3 SGIP1 SLC26A3 SLC38A2 SLC40A1 SNCA SNCAIP SNTG2 SOCS5 SOX4 TAGLN TCEAL9 TCF4 TFPI TGFB2 TMSB10 TMSB4X TPTEP2-CSNK1E TSHZ1 TSPAN12 TULP4 TXNRD1 WWTR1 XPO5 ZFAND3 ZFP36L1 ZNF90
Column: ACEL-25-e70288-s001.xlsx-Old_vs_Young_down_DEG-EDC_TFF3

Genes (334): AASS ABCA10 ABCA9 ABLIM1 ACACA ACSL4 ACSM1 ACSM3 ACTB ACTG1 ADAM17 ADAMTS1 ADAMTS2 AFF3 AFF4 AHI1 ALDH7A1 AMBRA1 AMMECR1 ANK3 ANXA5 APOC1 APOE APOO ARHGAP10 ARIH1 ARPC2 ATP13A3 ATP1B3 ATP5F1E ATP5MG ATRNL1 AUTS2 B2M BACH2 BAG2 BAIAP2L1 BEX3 BICC1 BMERB1 BNC2 BST2 C11orf96 CALD1 CBR4 CCDC146 CCN1 CCN5 CCNL1 CD63 CDC42SE2 CDH11 CDK14 CEBPB CEBPD CELF2 CERT1 CFD CFH CHCHD2 CHCHD3 CHRM3 CHSY1 CMIP CMYA5 CNKSR3 CNN1 COL12A1 COL1A1 COL1A2 COL6A3 COPA COXFA4 CRISPLD2 CRY1 CSRP1 CST3 CTNNAL1 CYP11A1 DAAM1 DAPK1 DAPK3 DCLK2 DCN DDAH1 DDIT4 DDX24 DENND5A DGKD DHFR DLGAP1 DNAJA1 DNAJB6 DOCK4 DOK6 DOP1A DPYSL3 DUSP1 DYNLL1 EEF1A1 EEF2 EIF1 EIF4A2 ELOVL5 EML4 EML5 ENO1 EPS8 ERRFI1 ESYT2 FDX1 FILIP1L FLRT2 FN1 FNDC3B FOS FOSL2 FOXO1 FSTL1 FTH1 FTL GAPDH GATA6 GBE1 GLCCI1 GLI2 GLUL GRAMD2B GREB1 GREB1L GSTA1 H2AC6 HBB HIF1A HIVEP2 HLA-A HNRNPU HS3ST1 HSD3B2 HSP90AB1 HSPA12A HSPA4 HSPA9 HSPD1 HSPH1 HTRA1 IGFBP4 IGFBP7 ILK ILRUN INO80D INTS6 IRS1 JAM3 JUN JUNB JUND KCND2 KCNIP4 KCNT2 KDM5B KLF6 KLF9 KTN1 LAMA2 LAMB1 LGALS1 LHFPL2 LINGO1 LMNA LONRF2 LRP4 LSAMP MAMDC2 MAPK6 MBNL2 MCC MCU MGP MIB1 MID1 MORF4L1 MORF4L2 MRTFA MT-ATP6 MT-CO3 MT-ND1 MT-ND2 MT-ND3 MT-ND5 MT2A MYH10 MYL12A MYL12B MYL6 MYL9 NAV3 NCAM1 NEGR1 NLGN4X NR4A1 NR4A3 OOEP OSBPL9 PABIR3 PABPC1 PALLD PAPSS2 PARD3B PBX3 PCDH7 PDE10A PDE7B PDGFD PDLIM3 PDXDC1 PEAK1 PEBP1 PIK3R1 PITPNB PLD1 PLEKHA7 PLXNA4 PNRC1 PPARG PPIA PPM1K PPP2CB PRDM2 PRKAR1A PRP4K PRPS2 PSD3 PTMS PWWP3B RAB11A RAB8B RACK1 RAD51B RASGEF1B RBP1 RDX RESF1 RHEB RHOBTB3 RNF145 RRAS2 RYBP S100A13 S100A6 SAMHD1 SARAF SCN7A SEPTIN11 SEPTIN7 SERF2 SERPINE1 SERPINH1 SESN1 SESN3 SF1 SGK1 SH3PXD2B SIK2 SIMC1 SIRAL2 SLC12A2 SLC25A17 SLC26A3 SLC38A2 SLC7A8 SLK SMARCA1 SMC5 SPAG9 SPARC SPRED2 SQSTM1 SRP14 SRPX2 ST13 STAR STX12 SUB1 SYTL4 TAFA2 TAGLN TASOR TASOR2 TAX1BP1 TCEAL4 TCEAL9 TEAD1 TENM4 TENT5A THBS1 THUMPD1 TIMP1 TIMP3 TIPARP TLE4 TM9SF3 TMSB10 TMSB4X TPT1 TRIO TRPC6 TSC22D2 TSPAN5 TTC8 TUSC3 TXNRD1 UACA UBA52 UBB USP3 UST VAPA VIM WIPF3 WNK3 WWC2 XPO5 XRCC6 YBX1 ZFAND5 ZFC3H1 ZFP36 ZFP36L1 ZFPM2 ZNF331 ZNF516 ZNF90 ZSWIM6
Column: ACEL-25-e70288-s001.xlsx-Old_vs_Young_down_DEG-SMC_TAGLN

Genes (27): AMBRA1 APOC1 APOO BAIAP2L1 CYP11A1 DHFR DUSP1 ERRFI1 FOS HBB IL4R ITPKC LINGO1 MAFF MRTFA MT-ND4L NR4A1 OOEP PHC2 PWWP3B RASGEF1B SLC26A3 SLC30A10 TXNRD1 XPO5 ZFP36 ZNF90
Column: ACEL-25-e70288-s001.xlsx-Old_vs_Young_down_DEG-EpiC_IGFBP6

Genes (19): APOC1 APOE APOO BAIAP2L1 DHFR FDX1 FTL GSTA1 IGFBP7 OOEP RASGEF1B RBP1 SERPINH1 TIMP1 TMSB10 TPT1 TXNIP TXNRD1 VIM
Column: ACEL-25-e70288-s001.xlsx-Old_vs_Young_down_DEG-T_CD2

Genes (83): AKAP13 AMBRA1 ANKUB1 APOC1 APOE APOO APP ARHGAP18 ARL4C B2M BAIAP2L1 BTG2 C5AR1 CD163L1 CEBPB CEBPD COX4I1 COXFA4 CREM CYP11A1 DAPK1 DUSP1 EIF1 ELF2 EPSTI1 FDX1 FGF13 FGL2 GFOD1 GNA13 GSTA1 HBB HSD3B2 IFI44 IFI44L IGFBP7 IL2RA IQGAP2 LRP4 MCL1 MGAT5 MPPED2 MRC1 MX1 MX2 MYL12A MYL6 NABP1 NAIP NDUFB9 OOEP PARP14 PDE7B PDGFC PER3 PLSCR1 PLTP RAB31 RBP1 S100A13 S100A6 SAMD9L SAT1 SEC14L1 SERF2 SHOC1 SIPA1L1 SLC16A10 SPTLC3 SRGN STK17B TAGLN TIMP1 TMSB10 TMSB4X TPT1 TRIM22 TXNRD1 UBB VIM XAF1 XPO5 ZFP36
Column: ACEL-25-e70288-s001.xlsx-Old_vs_Young_down_DEG-Mac_CD163

Genes (1279): A2M AAMDC ABCA1 ABCA10 ABCA6 ABCA8 ABCC4 ABHD3 ABI3BP ABL2 ABO ABR ACACA ACACB ACBD6 ACSL4 ACSM1 ACSM3 ACSS3 ACTA2 ACTB ACTG1 ACTN4 ACTR3 ACYP2 ADAMTS1 ADAMTS16 ADD3 ADGRL2 ADIPOR2 ADK AEBP1 AEBP2 AFF3 AFF4 AFG2A AGAP1 AGO3 AGO4 AHCTF1 AHCYL1 AHI1 AKAP10 AKAP12 ALDH7A1 ALPK1 AMBRA1 AMMECR1 ANAPC16 ANAPC5 ANK2 ANKHD1 ANKIB1 ANKRD11 ANKRD26 ANKRD28 ANKRD36 ANKRD36C ANKRD44 ANKRD6 ANKS1A ANTXR1 ANXA4 ANXA5 AOPEP AP2B1 APBB2 APLP2 APOC1 APOE APOO APP APPBP2 APPL1 ARB2A ARFGEF2 ARFIP1 ARGLU1 ARHGAP10 ARHGAP31 ARHGAP35 ARHGAP5 ARHGEF12 ARHGEF3 ARIH1 ARL15 ARMC8 ARMCX4 ARMH4 ARNT ARPC2 ASAP1 ASH1L ASXL1 ATF7IP ATG5 ATG7 ATL2 ATM ATOSA ATP11A ATP13A3 ATP1B3 ATP2B1 ATP2B4 ATP2C1 ATP6V0A1 ATP8A1 ATR ATRNL1 ATRX ATXN2 ATXN3 ATXN7L1 AUH AUTS2 AVL9 BABAM2 BACE2 BAIAP2L1 BBS9 BCAS3 BCAT1 BCL2 BCL6 BEX3 BICRAL BMPR2 BNC2 BNIP3L BOC BOD1L1 BRD10 BRD4 BTAF1 BTBD7 C11orf96 C1RL C2CD2 C2CD5 C3 C9orf72 CA5B CACHD1 CACNA2D1 CACNB2 CALCOCO2 CALCRL CALD1 CAMTA1 CAPN7 CAST CBFA2T2 CBLB CCDC66 CCDC88A CCND3 CCNL2 CCT4 CD2AP CD55 CDC27 CDC42 CDC42BPA CDK13 CDK14 CDK19 CDK5RAP2 CDKAL1 CDKL1 CDR2 CEBPB CEBPD CEP112 CEP95 CERS6 CERT1 CFDP1 CFH CFLAR CHCHD2 CHCHD3 CHD1 CHD9 CHL1 CHORDC1 CHPT1 CHRM3 CHST11 CHSY1 CIRBP CLASP2 CLNS1A CLSTN1 CLSTN2 CMIP CMYA5 CNN3 CNTLN CNTN1 COA1 COBLL1 COL12A1 COL18A1 COL19A1 COL1A1 COL1A2 COL3A1 COL4A1 COL4A2 COL4A5 COL5A2 COL6A1 COL6A3 COMMD1 COPA CPLANE1 CPQ CRADD CRBN CREB3L2 CREBRF CREM CRISPLD2 CRLF3 CSGALNACT1 CSNK2A1 CSRNP3 CST3 CSTPP1 CTBP2 CTDSPL CTDSPL2 CTIF CTNNA3 CTNNAL1 CTNND1 CTTN CUL5 CWC27 CWF19L2 CYBRD1 CYFIP1 CYP11A1 DAAM1 DAPK1 DCAF10 DCN DCP1A DCP2 DDIT4 DDX17 DDX24 DDX6 DECR1 DENND2A DENND2B DENND4A DENND4C DENND5B DENND6A DGKD DHFR DIP2B DIS3L2 DISC1 DLGAP1 DMD DNAAF9 DNAJA1 DNAJB1 DNAJB14 DNAJB6 DNAJC13 DNM3 DOCK10 DOCK4 DOCK5 DOCK7 DOCK9 DPH6 DPP8 DPYD DPYSL3 DRC8 DST DTNB DTWD1 DUSP1 DUSP16 DYNC2H1 DYNC2LI1 DYNLL1 ECE1 ECHDC2 EEF2 EFEMP1 EFR3A EGFR EGLN1 EIF1 EIF1AX EIF2AK2 EIF3A EIF3H EIF4A2 EIF4B EIF4G2 ELF2 ELL2 ELMO1 ELOVL5 ELP2 ELP4 EML5 EMSY ENAH ENOSF1 EPB41 EPC1 EPC2 EPHA6 EPN2 EPS15 EPS15L1 EPS8 ERI3 ESR1 ESR2 ESYT2 ETNK1 ETV6 EXOC1 EXT1 EZH1 FAF1 FAM114A1 FAM133B FAM135A FAM13A FAM13B FAM193B FARS2 FAXDC2 FBLN1 FBN1 FBXL20 FBXL4 FBXL5 FBXL7 FBXO11 FBXO21 FBXO32 FBXO34 FBXW4 FCHO2 FDX1 FER FGD4 FGF7 FILIP1L FKBP5 FLNB FLRT2 FN1 FNBP1 FNBP1L FNBP4 FNDC3A FNDC3B FNIP1 FOCAD FOSL2 FOXN3 FOXO1 FOXP2 FSTL1 FTH1 FTL FUT8 FXR1 FYN G3BP1 GALK2 GALNT10 GALNT17 GALNT2 GAPDH GAPVD1 GASK1B GATA4 GATAD2B GBE1 GBF1 GGA2 GGNBP2 GJA1 GK5 GLCCI1 GLI2 GLS GLUL GMDS GNA12 GNA14 GNAS GNG12 GOLGA8A GOLGA8B GOLGB1 GOLM2 GOLPH3 GON4L GPATCH8 GPBP1 GPBP1L1 GPC6 GPCPD1 GPHN GRAMD2B GREB1 GRK5 GSE1 GSN GSTA1 GTF2IRD2B GULP1 GXYLT2 H2AC6 HACE1 HADHB HBB HEATR5B HECTD1 HECTD4 HELZ HERC2 HERPUD1 HGSNAT HIBADH HIBCH HIF1A HIP1 HIPK3 HIVEP1 HIVEP2 HLA-B HNRNPA3 HNRNPC HNRNPD HNRNPH1 HNRNPK HNRNPU HOOK3 HS3ST1 HS6ST2 HSD17B12 HSDL2 HSP90AA1 HSP90AB1 HSPA1B HSPA4 HSPA9 HSPB1 HSPD1 HSPH1 HTRA1 HUWE1 IBTK ICE2 IFI16 IFT88 IGFBP4 IGFBP7 IL6ST ILRUN IMMP2L INO80D INPP4B INTS6 INVS IP6K1 IQGAP1 IREB2 IRS1 IRS2 ITGB1 ITPR1 JAK1 JAM3 JARID2 JAZF1 JUN JUND KALRN KANTR KAT2B KAT6B KATNBL1 KAZN KCND2 KCNIP4 KCTD3 KDM3B KDM5A KHDRBS1 KIAA0319L KIAA1217 KIAA1328 KIF13A KIF1B KIZ KLC1 KLF12 KLF2 KLF6 KLF9 KLHDC1 KLHL24 KMT5B KPNA1 KPNA6 KRIT1 KTN1 L3MBTL4 LAMB1 LAPTM4A LARGE1 LARP4 LATS1 LATS2 LDLR LDLRAD3 LDLRAD4 LENG8 LGALS1 LHFPL2 LIFR LINGO1 LMBRD1 LMNA LONP2 LONRF2 LPIN1 LPP LRCH1 LRCH3 LRMDA LRP1 LRP4 LRRC37A3 LRRFIP1 LSAMP LUC7L2 LUM LYPLAL1 LYST MACF1 MACO1 MACROD2 MAGED1 MAGI1 MAGI2 MAGI3 MAMDC2 MAML2 MAN1A1 MAP3K20 MAP3K3 MAP3K4 MAP4 MAPK10 MAPK8 MAST4 MBD2 MBNL2 MBOAT2 MBTD1 MBTPS1 MCC MCCC1 MCU MDM4 MEIS1 MEIS2 METAP2 METTL15 METTL16 MGAT5 MIB1 MICAL3 MICU1 MICU2 MID1 MIGA1 MIPOL1 MITF MLLT6 MLXIP MOB3B MON2 MORF4L1 MORF4L2 MOSMO MPZL1 MRPS6 MRTFA MRTFB MSH3 MSRB3 MT-ATP6 MT-CO2 MT-CO3 MT-CYB MT-ND1 MT-ND2 MT-ND3 MT-ND4 MT-ND4L MT-ND5 MTF2 MTHFD1L MTM1 MTR MXI1 MYH10 MYH9 MYL6 MYL9 MYO10 MYO1D MYO6 MYOF N4BP2L1 N4BP2L2 NAA16 NAA25 NAA50 NAIP NAMPT NAP1L1 NASP NAV3 NBEA NCALD NCOA1 NCOA7 NDRG1 NDUFAF6 NECTIN3 NEDD4L NEGR1 NEMF NFIA NFIB NFX1 NHS NID1 NINL NIPAL2 NLGN4X NME7 NOD1 NOL10 NOP58 NPAS3 NPEPPS NR1D2 NR3C1 NR3C2 NR4A1 NRF1 NRIP1 NRP2 NSMCE2 NSRP1 NT5C2 NUBPL NUCKS1 NUFIP2 NUMA1 NUMB NUP160 NUP214 ODF2L OFD1 OGA OGT OPA1 ORC4 OSBPL1A OSBPL3 OTUD7B OXR1 P3H2 P4HA1 PABIR3 PABPC1 PACS1 PALLD PAN3 PAPOLA PAPSS2 PARD3B PARG PARN PARP4 PATJ PAWR PAXBP1 PBRM1 PBX3 PCED1B PCMTD2 PDCD4 PDCD6IP PDE7B PDGFD PDGFRA PDK4 PDLIM5 PDS5B PDSS2 PDXDC1 PDZD8 PDZRN3 PDZRN4 PEAK1 PEBP1 PELI2 PER3 PFDN5 PFKFB3 PGR PHACTR4 PHC3 PHF21A PHKB PHYKPL PI4KA PIBF1 PID1 PIGN PIK3C2A PIK3CA PIK3CB PIK3R1 PITPNB PKD2 PKNOX2 PLA2G5 PLA2R1 PLCG2 PLCL1 PLCL2 PLD1 PLD3 PLEKHA7 PLEKHH2 PLOD2 PLXNA4 PNN PODN POGZ POLK POM121 POU2F1 PPARA PPARG PPIP5K2 PPM1D PPM1H PPM1K PPP1R12B PPP1R9A PPP2CB PPP2R2A PPP2R3A PPP2R5C PPP2R5E PPP3CA PPP3CB PPP3CC PPP4R2 PPP4R3A PPP4R3B PPP6R2 PRDM2 PRELID2 PREPL PRICKLE2 PRKAG2 PRKAR1A PRKAR2A PRKCH PRKCI PRKD1 PRKG1 PRKN PRKRIP1 PRLR PRP4K PRPS2 PRRC2C PRRX1 PSAP PSD3 PSEN1 PTEN PTGES3 PTGIS PTMA PTMS PTPN13 PTPN14 PTPN4 PTPRA PTPRD PTPRK PTPRS PWWP3B PXDN QKI QSOX1 R3HDM2 RAB1A RAB31 RAB6A RAB7A RAB8B RABEP1 RABGAP1L RAC1 RACK1 RAD21 RAD51B RAD9A RAF1 RALGPS2 RANBP9 RAPGEF2 RARRES1 RASGEF1B RASGRF2 RASSF8 RBBP6 RBFOX2 RBL2 RBM5 RBM6 RBMS2 RBMS3 RBMX RBP1 RBPJ RBPMS RC3H1 RC3H2 RCOR3 REPS1 RERE RERG RESF1 REV3L RFTN1 RFX7 RGS22 RHBDD1 RHEB RHOA RHOBTB3 RHOT1 RICTOR RIN2 RNF111 RNF115 RNF13 RNF130 RNF145 RNF149 RNF150 RNF217 RNF24 RNF38 RNPC3 ROBO1 ROBO2 ROR1 RORA RPAP2 RPL10A RPL12 RPL13 RPL13A RPL14 RPL15 RPL21 RPL22 RPL23 RPL23A RPL24 RPL26 RPL27 RPL27A RPL29 RPL30 RPL34 RPL35 RPL37 RPL39 RPL4 RPL5 RPL7 RPL9 RPRD1A RPRD2 RPS11 RPS12 RPS15 RPS15A RPS19 RPS27 RPS28 RPS29 RPS3 RPS3A RPS6KA3 RPS6KA5 RPS7 RPS9 RREB1 RSRP1 RUFY2 RUFY3 RUNX1T1 RYBP RYR2 S100A6 S100PBP SAFB2 SAMD8 SARAF SAT1 SCAF4 SCAPER SCARB1 SCFD1 SCLT1 SCMH1 SCML1 SCN7A SCP2 SDC2 SDCBP SDCCAG8 SEC24B SEC31A SECISBP2 SECISBP2L SEMA3C SEMA6A SENP6 SENP7 SERBP1 SERF2 SERINC5 SERPINB6 SERPINE2 SERPING1 SERPINH1 SESN1 SESN3 SETBP1 SF3B1 SFT2D2 SGCD SGCZ SGK1 SGK3 SGMS1 SH3BP5 SH3PXD2B SH3RF1 SHLD2 SIK2 SIK3 SIPA1L1 SIPA1L3 SKI SKIC3 SKIL SLC12A2 SLC24A3 SLC25A12 SLC25A37 SLC25A6 SLC26A3 SLC30A9 SLC38A2 SLC44A1 SLC4A7 SLC7A2 SLCO3A1 SLF2 SLIT3 SLMAP SLTM SMAD4 SMARCA1 SMC5 SMG6 SMIM14 SMOC2 SMS SMURF1 SMURF2 SNAP23 SNED1 SNRNP70 SNX1 SNX14 SNX2 SNX25 SNX29 SNX3 SNX9 SOCS5 SON SOS1 SOS2 SOX4 SP3 SPARC SPARCL1 SPART SPATA6 SPEN SPG11 SPG7 SPIDR SPOP SPRED1 SPRED2 SPTBN1 SRP14 SRRM1 SRSF4 SRSF5 SRSF7 SSBP2 ST13 ST3GAL1 ST3GAL4 ST6GAL1 ST7 STAG1 STAR STARD9 STAT5B STAU2 STIM1 STIM2 STIP1 STRN STX18 STX7 STX8 STXBP1 STXBP5L SUB1 SUCLG2 SUCO SUGCT SUMF1 SUN1 SVIL SYNE1 SYNPO2 SYNRG SYT1 SYTL4 TACC1 TAF1 TAF15 TAF3 TAFA2 TAGLN TAMM41 TANC1 TANC2 TASOR TASOR2 TAX1BP1 TBC1D1 TBC1D19 TBC1D22A TBC1D2B TBC1D4 TBL1X TCAF1 TCEAL4 TCEAL9 TCF25 TCF7L1 TDRD3 TENT2 TENT4B TENT5A TET2 TFCP2 TFDP2 TGFBR2 TGFBR3 THADA THUMPD1 TIMP1 TIMP2 TLE4 TLN2 TM9SF3 TMBIM6 TMEM132C TMEM135 TMEM87A TMOD1 TMOD3 TMSB10 TMSB4X TMTC2 TNRC18 TNRC6A TNRC6B TNRC6C TNS1 TNXB TOGARAM1 TOM1L2 TOP1 TP53BP1 TPCN1 TPM4 TRA2A TRA2B TRANK1 TRAPPC12 TRAPPC9 TRERF1 TRHDE TRIM2 TRIM44 TRIO TRPM7 TRPS1 TSC22D1 TSC22D2 TSHZ1 TSHZ3 TSPAN5 TSPAN9 TTBK2 TTC27 TTLL5 TULP3 TULP4 TXNIP TXNRD1 TYW1 UACA UBA52 UBAP2 UBB UBC UBE2D2 UBE2D3 UBE2E1 UBE2E2 UBE2H UBE3C UBE4B UBQLN1 UBR4 UBXN2A UGP2 UIMC1 UMAD1 UNC5C UNK UPF3A UQCC1 USO1 USP12 USP22 USP3 USP33 USP37 USP40 USP53 UST UTRN VAPA VCL VEZT VGLL4 VIM VPS13C VPS35L VPS36 VPS53 VPS54 VWA8 WASF2 WASHC4 WBP1L WDFY2 WDPCP WDR20 WDR27 WDR33 WDR59 WIPF3 WLS WNK3 WSB1 WTAP WWC2 WWC3 WWOX WWTR1 XAF1 XPO4 XPO5 XPR1 XRN1 XRRA1 XYLT1 YEATS2 YIPF4 YLPM1 YWHAQ YY1 ZBTB35 ZBTB46 ZC3H13 ZC3H6 ZC3H7A ZCCHC14 ZER1 ZFAND3 ZFAND5 ZFC3H1 ZFP36L1 ZFP36L2 ZFPM2 ZFR ZFX ZHX3 ZKSCAN1 ZMIZ1 ZMYND8 ZNF207 ZNF280D ZNF292 ZNF331 ZNF33A ZNF438 ZNF451 ZNF518A ZNF532 ZNF609 ZNF652 ZNF721 ZNF90 ZNRF3 ZRANB1 ZRANB2 ZSWIM5 ZSWIM6 ZXDC ZYG11B
Column: ACEL-25-e70288-s005.xlsx-Aging-related_DEGs-gene

Paper: PMC12740089 (part 9 of 10)
